Paper: PMC11224270
Source: Rummagene, which extracts columns of genes from supplementary tables. Genes are given as human symbols even where the study used another organism, and not in the table's order.

Column: 41598_2024_64986_MOESM1_ESM.docx-1-Gene_mutation; 41598_2024_64986_MOESM1_ESM.docx-2-Gene_mutation
Genes (14): ADAR ADARB1 ADARB2 AICDA APOBEC1 APOBEC2 APOBEC3A APOBEC3B APOBEC3C APOBEC3D APOBEC3F APOBEC3G APOBEC3H APOBEC4
